Paper: PMC12823346
Source: Rummagene, which extracts columns of genes from supplementary tables. Genes are given as human symbols even where the study used another organism, and not in the table's order.

Column: PSC-32-e70084-s001.docx-13-Atom_3; PSC-32-e70084-s002.docx-13-Atom_3
Genes (11): C12orf57, C2, C3, BBS9, NUCLEOLIN, C6, C4A, TBL1XR1, PLAC8, C5, SUPT20H

Column: PSC-32-e70084-s001.docx-16-C; PSC-32-e70084-s002.docx-16-C
Genes (11): C5, C9, C4A, C12orf57, C7, C2, C3, C6, TBL1XR1, SUPT20H, PLAC8
